Gene lists read by software from the paper's tables and supplementary files (Rummagene). Names were converted to human gene symbols, whatever the organism studied; row order is not kept.

Genes (5): CD14 CD4 CD8A FCGR3B IL7R
Column: v1.xml-Table_2-Marker

Paper: PMC13513257
